Paper: PMC5561555
Gene lists read by software from the paper's tables and supplementary files (Rummagene). Names were converted to human gene symbols, whatever the organism studied; row order is not kept.

Column: 12864_2017_4039_MOESM2_ESM.xls-Table_S2-Supplementary_Table_2_The_list_of_genes_showing_differential_expression_in_RD_and_PA_methods_based_on_clustering_of_overall_gene_expression_data
Caption: Total RNA was extracted from two patients (ALL 54**2**)  Table S1. Biodetection analysis table generated using NOISeq package. Table S2. The list of genes showing differential expression in RD and PA methods based on clustering of overall gene expression data. Table S3. The list of genes and drugs used for ROC analysis. Table S4. Phi-correlation-variant calling. Table S5. GATK RNA-seq variant calling and variant annotation pipeline statistics. Table S6. Recurrent mutations identified by GATK. Table S7. Pathway analysis. Table S8. The sequences for primers used in qRT-PCR and fusion gene PCR amplification experiments. Table S9. PCR and Sanger sequencing details for fusion gene validation. (XLS 208 kb)
Genes (64): ATM, ATP10D, C21orf91, EAF2, H1-2, H1-3, H1-4, H1-5, H2AC11, H2AC12, H2AC13, H2AC14, H2AC15, H2AC16, H2AC17, H2AC20, H2AC21, H2AC4, H2AC6, H2AC7, H2AC8, H2BC10, H2BC11, H2BC12L, H2BC13, H2BC14, H2BC15, H2BC17, H2BC18, H2BC3, H2BC4, H2BC5, H2BC6, H2BC7, H2BC8, H2BC9, H3C1, H3C10, H3C11, H3C12, H3C13, H3C14, H3C15, H3C4, H3C7, H3C8, H4C1, H4C11, H4C12, H4C13, H4C2, H4C3, H4C4, H4C5, H4C6, H4C8, IPMK, KANSL1L, NEK7, RBM12B, SETX, TTC14, ZNF124, ZYG11B

Column: 12864_2017_4039_MOESM2_ESM.xls-Table_S2-Unnamed_1
Genes (63): ATM, ATP10D, C21orf91, EAF2, H1-2, H1-3, H1-4, H1-5, H2AC11, H2AC12, H2AC13, H2AC14, H2AC15, H2AC16, H2AC17, H2AC18, H2AC19, H2AC20, H2AC21, H2AC4, H2AC6, H2AC7, H2AC8, H2BC11, H2BC12L, H2BC13, H2BC14, H2BC15, H2BC17, H2BC18, H2BC3, H2BC5, H2BC9, H3C1, H3C10, H3C11, H3C12, H3C13, H3C14, H3C15, H3C2, H3C3, H3C4, H3C7, H3C8, H4C1, H4C11, H4C12, H4C13, H4C2, H4C3, H4C4, H4C5, H4C6, H4C8, IPMK, KANSL1L, NEK7, RBM12B, SETX, TTC14, ZNF124, ZYG11B

Column: 12864_2017_4039_MOESM2_ESM.xls-Table_S2-Unnamed_3; 12864_2017_4039_MOESM2_ESM.xls-Table_S2-Unnamed_4
Genes (76): ABCA2, ARHGAP33, ATP6V0C, ATXN2L, BCL3, BICRA, BRD4, C19orf44, CBFA2T3, CHERP, CIC, CMIP, CNOT3, CRTC2, CYB5R3, EMD, ENG, FASN, FBRS, FBRSL1, FMNL1, GSK3A, HCFC1, HIVEP3, KDM6B, KMT2B, KMT2D, MBD6, MIDN, MLLT1, MLXIP, NCOR2, NFIC, PACS1, PER1, POLR2A, POM121C, PRAF2, PRR12, PTPN23, RAB11B, RAVER1, REXO1, RFX1, RIPOR1, RNF208, SAP130, SCAF1, SELENON, SETD1A, SETD1B, SF3A2, SF3B4, SOX12, SP2, SRCAP, SRM, SRRM2, TAF15, TGFB1, TNK2, TNPO2, TTYH3, UBALD1, UCP2, ULK1, VAMP2, WIZ, ZBED3, ZFP36, ZMIZ1, ZMIZ2, ZNF385A, ZNF628, ZNF865, ZSWIM9

Column: 12864_2017_4039_MOESM2_ESM.xls-Table_S3-Supplementary_Table_3_The_list_of_genes_used_for_ROC_analysis_from_previously_published_studies
Genes (290): AASS, ABCA1, ABCA5, ABR, ACP3, ACP6, ADAM8, ADCY7, AIF1, AKAP7, AKR1C3, ALOX5, ALOX5AP, AMMECR1, ANAPC5, AOAH, AP1S2, APLP2, APOC2, APOL3, APP, ARHGAP10, ARHGAP4, ARHGAP5, ARIH2, ASCL2, ASRGL1, ATP2C1, AZU1, BAALC, BAG2, BCAT1, BEX1, BEX3, BIN1, BIN2, BTBD3, C1QTNF4, CACNA2D4, CALM1, CAMKK2, CAMLG, CAPN3, CARD9, CASP1, CD151, CD19, CD24, CD244, CD33, CD74, CD79A, CDC16, CDC42BPA, CDC42BPB, CEACAM6, CEACAM8, CEBPD, CFDP1, CHI3L1, CLGN, COL4A5, COL9A2, COX7C, CPA3, CPVL, CSF2RB, CSF3R, CTSS, CTSW, CUL4B, DCTN4, DDAH1, DDAH2, DEFA4, DGKD, DIAPH1, DIAPH2, DNAJC6, DNMT3B, DNTT, DPP3, DUSP6, E2F5, EGFR, EIF4G3, ENPP4, EREG, EVI2B, F2RL1, FGR, FHL1, FLT3, FNBP1, FZD6, GADD45A, GALNT11, GCLM, GFPT1, GNA15, GNB5, GNG2, GNG7, GNS, GOSR2, GPHN, GPR27, GPT2, GRN, GTF2A1, H1-0, HAL, HARS2, HINT1, HLA-DMA, HLA-DMB, HLA-DPA1, HLA-DQB1, HLA-DRB1, HLA-DRB5, HOMER3, HOXA10, HOXA3, HOXA4, HOXA5, HOXA9, HOXB2, HOXB4, HOXB5, HOXB6, HSPA4, ICAM3, IDI1, IK, IL18, IPO7, IRAG2, IRX3, ISG20, JAG1, KCNE3, KCNK17, KCNK5, KCNQ1, KHDRBS1, KIT, KYNU, LAPTM4B, LATS2, LCN2, LEF1, LILRA2, LILRB1, LILRB2, LILRB3, LIN7A, LMO2, LRP3, LST1, LTA4H, LY96, MACROH2A1, MACROH2A2, MAN1A1, MAN2B1, MAP7, MARCKS, MEF2C, MEIS1, MGLL, MGST1, MITF, MKNK2, MN1, MPL, MPO, MRPL17, MRPS27, MS4A6A, MSI2, MTAP, MXI1, MYO5C, MYO6, NARS1, NCF1, NCF2, NDFIP1, NFIB, NFYA, NPDC1, NPR3, NR3C1, NUCB2, P2RX1, PAIP2, PARVA, PAWR, PAX5, PBX3, PCDH11X, PDGFC, PDLIM2, PFKM, PIK3CB, PIM1, PLAGL1, PLEK, POU2AF1, PPBP, PPP2CA, PRDM16, PRKAR2B, PRKCE, PRKCSH, PRKD2, PROK2, PSTPIP1, PTGER3, PTGES, PTN, PTPN7, RAB31, RAB32, RAB3D, RAB3IP, RASGRP4, RBPMS, RGS10, RNF24, RPL15, RPL22, RPS14, RUNX1, RUNX3, RYK, S100A12, SATB1, SCHIP1, SELL, SELPLG, SERPINA1, SGSH, SHANK3, SIL1, SLC16A5, SLC24A1, SLC24A3, SLC41A1, SLC60A2, SNTB1, SNURF, SNX10, SOCS2, SPATA7, SPINK2, SPRY1, SPTAN1, SPTBN1, STAB1, STAM, STAR, STAT3, STS, STXBP5, SULF2, SYNE1, SYNGR1, TAF2, TCL1A, TFPI, TLR4, TM4SF1, TMEM131L, TNFRSF21, TNFSF12, TNFSF13, TNFSF13B, TPM3, TTC8, TWSG1, TYROBP, UBE2E3, VAMP1, WASF1, WFDC1, WT1, XPOT, ZNF211, ZNF277

Column: 12864_2017_4039_MOESM2_ESM.xls-Table_S3-Unnamed_2
Genes (62): ADA, ANPEP, ANXA5, ARHGAP4, BSG, CA2, CACNA2D2, CCL3, CCN2, CD14, CD22, CD24, CD33, CD3D, CD81, CDK2AP1, CRYAA, CTNNA1, CTSD, CTSW, DNTT, DRAP1, DYRK3, ECM1, ENSA, ETFB, GJB1, HLA-DPA1, HOXA9, HOXB5, IRF2, LAMB2, LIG4, LYN, MCL1, MCM3, MME, MYB, MYH11, MYLK, NF2, NR3C1, PDE3B, PLCB2, POU2AF1, POU2F2, POU4F1, PRDX4, RABGGTA, RGS10, RHOG, RTN2, SELL, SMARCA4, SPTBN1, SRP9, SRPK2, STAB1, TFDP2, TRH, VAMP5, VLDLR

Column: 12864_2017_4039_MOESM2_ESM.xls-Table_S3-Unnamed_4
Genes (128): ABL1, ABL2, ACVR1, ACVR1B, ACVR2A, ACVR2B, ACVRL1, BCR, BLK, BMPR1B, BMX, BRAF, BTK, CA1, CA12, CA14, CA3, CA6, CA7, CA9, CHRM1, CHRM2, CHRM4, COQ8A, CSF1R, CSK, DDR1, DDR2, DHFR, EGFR, EPHA1, EPHA2, EPHA3, EPHA4, EPHA5, EPHA8, EPHB1, EPHB2, EPHB3, EPHB4, EPHB6, ERBB2, ERBB3, ERBB4, FGR, FRK, FYN, GAK, HCK, HPRT1, HSP90AA1, HSP90AB1, HTR2B, KIT, LCK, LIMK1, LIMK2, LYN, MAP2K5, MAP3K19, MAP3K2, MAP3K3, MAP3K4, MAP4K1, MAP4K3, MAP4K5, MAPK1, MAPK11, MAPK12, MAPK13, MAPK14, MINK1, NEK11, NLK, NQO2, NR1I2, NR3C1, NR3C2, PDGFRA, PDGFRB, PIM1, PIP4K2C, PKMYT1, PPARD, PTK6, RARA, RARB, RARG, RIPK2, RRM1, RRM2, RXRA, RXRB, RXRG, SIK1, SIK2, SIK3, SLK, SRC, SRMS, STK35, STK36, SYK, TBXAS1, TEC, TESK1, TGFBR1, TNK2, TNNI3K, TOP2A, TUBA1A, TUBA1B, TUBA1C, TUBA3C, TUBA3E, TUBA4A, TUBB1, TUBB2A, TUBB2B, TUBB3, TUBB4A, TUBB4B, TUBB6, TUBB8, TXK, WEE2, YES1, YWHAG

Column: 12864_2017_4039_MOESM2_ESM.xls-Table_S3-Unnamed_8
Genes (306): AAK1, ABL1, ABL2, ACKR3, ACVR1, ACVR1B, ACVR2A, ACVR2B, ACVRL1, AHR, ALK, ANKK1, ANPEP, AURKA, AURKB, BAD, BCL2A1, BCL2L1, BCR, BLK, BMP2K, BMPR1B, BMPR2, BMX, BRAF, BRD2, BRD3, BRD4, BRDT, BTK, CAMK1, CAMK1D, CAMK2A, CAMK2B, CAMK2D, CAMK2G, CAMKK1, CAMKK2, CASK, CCNA1, CCNA2, CCNB1, CCNB2, CCNB3, CCND1, CCND2, CCND3, CCNE1, CCNE2, CCNH, CCNT1, CCR4, CDC42BPB, CDK1, CDK11A, CDK11B, CDK13, CDK14, CDK15, CDK16, CDK17, CDK18, CDK19, CDK2, CDK3, CDK4, CDK5, CDK5R1, CDK6, CDK7, CDK8, CDK9, CDKL2, CDKL5, CHEK1, CHEK2, CILK1, CIT, CLK1, CLK2, CLK4, COQ8A, CSF1R, CSK, CSNK1E, CXCR4, DAPK1, DAPK2, DAPK3, DCLK1, DCLK2, DCLK3, DDR1, DDR2, DMPK, DYRK1A, DYRK1B, EGFR, EIF2AK1, EPHA1, EPHA2, EPHA3, EPHA4, EPHA5, EPHA6, EPHA7, EPHA8, EPHB1, EPHB2, EPHB3, EPHB4, EPHB6, ERBB2, ERBB3, ERBB4, FER, FGFR1, FGFR2, FGFR3, FGFR4, FGR, FLT1, FLT4, FRK, FYN, GAK, GRB2, GRK1, GRK7, GSK3A, GSK3B, HCK, HDAC1, HDAC10, HDAC11, HDAC2, HDAC3, HDAC4, HDAC5, HDAC6, HDAC7, HDAC8, HDAC9, HIPK2, HIPK3, HSP90AA1, HSP90AB1, IGF1R, INSR, INSRR, IRAK1, JAK1, JAK2, JAK3, KDR, KIT, LCK, LIMK1, LIMK2, LRRK2, LTK, LYN, MAK, MAP2K1, MAP2K2, MAP2K3, MAP2K5, MAP2K7, MAP3K19, MAP3K2, MAP3K20, MAP3K3, MAP3K4, MAP3K7, MAP3K9, MAP4K1, MAP4K2, MAP4K3, MAP4K4, MAP4K5, MAPK1, MAPK10, MAPK11, MAPK12, MAPK13, MAPK14, MAPK15, MAPK6, MAPK7, MAPK9, MARK2, MAST1, MCL1, MELK, MINK1, MKNK1, MKNK2, MTOR, MYLK, MYLK2, MYLK4, NAMPT, NCOR1, NEK11, NEK2, NLK, NR3C1, NR3C2, NTRK1, NTRK2, NTRK3, NUAK2, PARP2, PDGFRA, PDGFRB, PDPK1, PHKG2, PIK3C2B, PIK3C2G, PIK3CA, PIK3CB, PIK3CD, PIK3CG, PIM1, PIM2, PIM3, PIP4K2C, PKMYT1, PLA2G10, PLA2G1B, PLA2G2A, PLA2G2D, PLA2G2E, PLA2G2F, PLA2G5, PLK1, PLK3, PLK4, PRKACA, PRKACB, PRKACG, PRKCA, PRKCB, PRKCD, PRKCE, PRKCG, PRKCH, PRKCI, PRKCQ, PRKCZ, PRKD1, PRKD3, PRKG2, PSMB8, PTK2, PTK2B, PTK6, RET, RIOK2, RIPK2, ROCK1, ROCK2, ROS1, RPS6KA3, RPS6KA6, SIK1, SIK2, SIK3, SLK, SRC, SRMS, STK10, STK16, STK17A, STK35, STK36, SYK, TACR2, TAOK1, TAOK2, TAOK3, TBK1, TEC, TEK, TESK1, TGFB1, TGFBR1, TGFBR2, TIE1, TNIK, TNK2, TNKS, TNKS2, TNNI3K, TOP1, TRAP1, TRPM7, TTK, TXK, TYK2, ULK1, ULK2, VRK2, WEE2, YES1, YWHAG

Column: 12864_2017_4039_MOESM2_ESM.xls-Table_S3-Unnamed_9
Genes (309): AAK1, ABL1, ABL2, ACKR3, ACVR1, ACVR1B, ACVR2A, ACVR2B, ACVRL1, AHR, ALK, ANKK1, ANPEP, AURKA, AURKB, AURKC, BAD, BCL2A1, BCL2L1, BCR, BLK, BMP2K, BMPR1B, BMPR2, BMX, BRAF, BRD2, BRD3, BRD4, BRDT, BTK, CAMK1, CAMK1D, CAMK2A, CAMK2B, CAMK2D, CAMK2G, CAMKK1, CAMKK2, CASK, CCNA1, CCNA2, CCNB1, CCNB2, CCNB3, CCND1, CCND2, CCND3, CCNE1, CCNE2, CCNH, CCNT1, CCR4, CDC42BPB, CDK1, CDK11A, CDK13, CDK14, CDK15, CDK16, CDK17, CDK18, CDK19, CDK2, CDK3, CDK4, CDK5, CDK5R1, CDK6, CDK7, CDK8, CDK9, CDKL2, CDKL5, CHEK1, CHEK2, CILK1, CIT, CLK1, CLK2, CLK4, COQ8A, CSF1R, CSK, CSNK1E, CXCR4, DAPK1, DAPK2, DAPK3, DCLK1, DCLK2, DCLK3, DDR1, DDR2, DMPK, DYRK1A, DYRK1B, EGFR, EIF2AK1, EIF4E, EPHA1, EPHA2, EPHA3, EPHA4, EPHA5, EPHA6, EPHA7, EPHA8, EPHB1, EPHB2, EPHB3, EPHB4, EPHB6, ERBB2, ERBB3, ERBB4, FER, FGFR1, FGFR2, FGFR3, FGFR4, FGR, FKBP1A, FKBP5, FLT1, FLT3, FLT4, FRK, FYN, GAK, GRB2, GRK1, GRK7, GSK3A, GSK3B, HCK, HDAC1, HDAC10, HDAC11, HDAC2, HDAC3, HDAC4, HDAC5, HDAC6, HDAC7, HDAC8, HDAC9, HIPK2, HIPK3, HSP90AA1, HSP90AB1, IGF1R, INSR, INSRR, IRAK1, JAK1, JAK2, JAK3, KDR, KIT, LCK, LIMK1, LIMK2, LRRK2, LTK, LYN, MAK, MAP2K1, MAP2K2, MAP2K3, MAP2K5, MAP2K7, MAP3K11, MAP3K19, MAP3K2, MAP3K3, MAP3K4, MAP3K7, MAP3K9, MAP4K1, MAP4K2, MAP4K3, MAP4K4, MAP4K5, MAPK1, MAPK10, MAPK11, MAPK12, MAPK13, MAPK14, MAPK15, MAPK6, MAPK7, MAPK9, MARK2, MAST1, MCL1, MELK, MINK1, MKNK1, MKNK2, MTOR, MYLK, MYLK2, MYLK4, NAMPT, NCOR1, NEK11, NEK2, NLK, NR3C1, NR3C2, NTRK1, NTRK2, NTRK3, NUAK2, PARP2, PDGFRA, PDGFRB, PDPK1, PHKG2, PIK3C2B, PIK3C2G, PIK3CA, PIK3CB, PIK3CD, PIK3CG, PIM1, PIM2, PIM3, PIP4K2C, PKMYT1, PLA2G10, PLA2G1B, PLA2G2A, PLA2G2D, PLA2G2E, PLA2G2F, PLA2G5, PLK1, PLK3, PLK4, PRKACA, PRKACB, PRKACG, PRKCA, PRKCB, PRKCD, PRKCE, PRKCG, PRKCH, PRKCI, PRKCQ, PRKCZ, PRKD1, PRKD3, PRKG2, PSMB8, PTK2, PTK2B, PTK6, RET, RIOK2, RIPK2, ROCK1, ROCK2, ROS1, RPS6KA3, RPS6KA6, SIK1, SIK2, SIK3, SLK, SRC, SRMS, STK10, STK16, STK17A, STK35, STK36, SYK, TACR2, TAOK1, TAOK2, TAOK3, TBK1, TEC, TESK1, TGFB1, TGFBR1, TGFBR2, TIE1, TNIK, TNK2, TNKS, TNKS2, TNNI3K, TOP1, TRAP1, TRPM7, TTK, TXK, TYK2, ULK1, ULK2, VRK2, WEE2, YES1, YWHAG

Column: 12864_2017_4039_MOESM2_ESM.xls-Table_S3-Unnamed_11
Genes (851): ABCA13, ABL1, ACTB, ACTL6B, ACVR1B, ACVR2B, ADA, ADAM28, ADAM29, ADAMTS17, ADAP2, ADGRE2, ADGRE5, ADGRF1, AEBP1, AFF3, AFF4, AGPAT4, AGR2, AK5, AK7, AK9, AKAP12, ALAS2, ALDH1A2, ALDH2, ALDH3B1, ALOX5AP, AMELX, AMN, AMPD3, ANKRD6, ANKS1B, ANLN, ANPEP, ANXA1, ANXA8, ANXA8L1, APBB2, APH1B, APOC2, APP, ARG1, ARHGAP24, ARHGAP29, ARHGAP4, ARHGEF4, ARHGEF40, ARMCX1, ARPP21, ARSD, ASF1B, ATG4C, ATOX1, ATR, ATXN1, AZU1, BACH1, BACH2, BANK1, BCAS4, BCAT1, BCL2L15, BCL7A, BCR, BEST3, BEX1, BEX3, BEX4, BIRC5, BLK, BLNK, BMI1, BMP7, BPI, BTK, C14orf132, C1QTNF4, C1orf21, CA4, CACNA2D4, CACNB3, CADM1, CADM3, CALN1, CAMK2D, CAMP, CARD11, CARD9, CASP8AP2, CAST, CCL18, CCL2, CCN2, CCNA1, CCNA2, CCNB2, CCND1, CD109, CD14, CD151, CD160, CD163, CD164, CD177, CD180, CD19, CD1A, CD1B, CD1C, CD1D, CD1E, CD2, CD200, CD200R1, CD207, CD209, CD22, CD226, CD24, CD244, CD247, CD248, CD274, CD276, CD28, CD2BP2, CD300A, CD300C, CD300LB, CD300LF, CD300LG, CD302, CD320, CD33, CD34, CD36, CD37, CD38, CD3D, CD3E, CD3G, CD4, CD40, CD40LG, CD44, CD47, CD48, CD5, CD52, CD53, CD58, CD59, CD5L, CD6, CD63, CD69, CD7, CD72, CD74, CD79A, CD79B, CD80, CD81, CD82, CD83, CD84, CD86, CD8A, CD8B, CD9, CD96, CD99, CD99L2, CDA, CDC27, CDC42BPA, CDC42EP3, CDC45, CDCA5, CDCA8, CDH1, CDH26, CDH4, CDK14, CDK6, CDO1, CEACAM1, CEACAM3, CEACAM6, CEACAM8, CEBPA, CELSR1, CERS6, CFD, CHI3L1, CHIT1, CHPT1, CHST6, CLEC11A, CLEC2B, CLEC4E, CLIC5, CLIP3, CLNK, CLU, CMTM2, CMTM8, CNKSR3, COA1, COBL, COBLL1, COCH, COL23A1, COL27A1, COL4A5, COL5A1, COLQ, COX7C, CPA3, CPM, CRAMP1, CREB3L2, CREG1, CRISP2, CRISP3, CRY1, CSPG4, CSRP2, CTDSPL, CTSB, CTSG, CXCL8, CXCR1, CXCR5, CXXC5, CYBRD1, CYFIP2, CYP4F3, CYSTM1, CYTL1, DAPK2, DBN1, DCLK2, DCTN2, DCTN4, DDAH2, DDIT4L, DEFA4, DELE1, DIP2C, DIPK1C, DLC1, DLK1, DMD, DNAH10, DNM1, DNMT3B, DNTT, DOC2B, DOCK5, DRC2, DSC3, DTD1, DTX1, E2F5, EBF1, EBF3, ECM1, EHMT2, ELANE, ELAPOR1, ELK3, ELL, ELOVL4, EMILIN1, EML6, EMP1, ENG, EPB41, EPB41L2, EPB42, ERFE, ERG, ESYT2, ETS1, EXOSC2, F8A3, FADS3, FAM174B, FARP1, FAT1, FBXO15, FBXO25, FCAR, FCER2, FCGR3B, FCRL3, FCRLA, FER, FGF13, FHIT, FHL1, FLNB, FLT3, FOSL2, FOXM1, FOXP1, FSCN1, FUCA2, FUT4, FXYD5, G0S2, GAB1, GABRE, GADD45A, GALNT2, GAPDH, GBA3, GCA, GCSAML, GDF15, GFI1B, GGTA1, GIMAP4, GJB6, GLRX, GNAQ, GNB1L, GNG7, GNPTAB, GP1BA, GP5, GP9, GPAT3, GPATCH2, GPM6B, GPR34, GPRASP1, GPSM1, GREB1, GRIK4, GRSF1, GSDME, GXYLT2, GYG1, GYPA, GYPE, HBB, HDC, HEY1, HGF, HHIP, HIP1, HIP1R, HK3, HLA-DMA, HLA-DMB, HLA-DOA, HLA-DPA1, HLA-DPB1, HLA-DRA, HLA-DRB1, HNRNPLL, HOXA10, HOXA3, HOXA7, HOXA9, HOXB2, HPGDS, HRK, HSPA4L, HUWE1, ICA1, ID3, IDS, IFTAP, IGBP1, IGF2BP1, IGF2BP2, IGFBP7, IGLL1, IKZF3, IL2RA, IL32, IL3RA, IL5RA, IL6ST, INAVA, INPP4B, INPP5F, IRF4, IRF8, IRGQ, IRX1, ISG20, ITGA2B, ITGA6, ITGA9, ITGAE, ITGAM, ITGB3, ITPR3, ITPRIPL2, IZUMO4, JAG1, JAK2, JCHAIN, JMJD6, JMY, JPH1, JUP, KCNIP3, KCNJ12, KCNN1, KCNQ5, KCTD3, KDM5B, KIF13A, KIF14, KIF26B, KIT, KITLG, KLF5, KLHL14, KLK2, KMT2A, KRT1, KSR2, KYNU, L1CAM, L3MBTL4, LAG3, LAMA5, LAMP1, LAMP5, LAPTM4A, LARGE1, LAT2, LATS2, LCK, LCN2, LDLRAD3, LDLRAD4, LDOC1, LEF1, LGALS1, LGALS12, LIN7A, LIPC, LMNB1, LPL, LRCH1, LRMDA, LRP4, LRPAP1, LTF, LTK, LUM, LUZP1, LY9, LYZ, MACROH2A2, MAN1A1, MAPK6, MARCHF1, MARCHF3, MARCKS, MBOAT2, MCUB, MED12, MEF2C, MEGF10, MEIS1, MGP, MGRN1, MGST1, MKI67, MLLT11, MME, MMP8, MMP9, MMRN1, MN1, MORC4, MPEG1, MPO, MRC1, MRPS27, MS4A1, MS4A12, MS4A2, MS4A3, MS4A6A, MSI2, MSLN, MSN, MSRA, MSRB3, MTCL1, MX1, MXRA7, MYB, MYBL1, MYC, MYH11, MYO5C, MYOCD, MZB1, MZT2A, MZT2B, NAV1, NCAM1, NCAPG, NCOA7, NDUFB10, NFASC, NFIX, NFX1, NID1, NID2, NKAP, NMB, NOA1, NPM1, NPR1, NPR3, NPY, NR4A2, NR4A3, NRAS, NRIP1, NUAK2, NUCB2, NUP98, NUSAP1, NYNRIN, OBP2A, OBSL1, OLFM4, OLFML2A, OLIG1, ORM1, ORM2, OSBPL10, P2RX4, P2RY10, P4HB, PAN3, PARD3, PARVB, PAX5, PBX1, PCDH9, PCLAF, PCLO, PDC, PDE4B, PDE7A, PDGFC, PDPN, PDZK1IP1, PEG10, PERM1, PEX5L, PFKP, PGBD5, PGK1, PGLYRP1, PHACTR3, PHEX, PHLDB3, PHYH, PIGK, PIGR, PKD2, PKIA, PLAUR, PLBD1, PLCB1, PLCG1, PLCH1, PLCL1, PLEKHG1, PLTP, PNKD, POLB, POLR1G, PON2, POU2AF1, POU4F1, PPP1R16B, PPP1R27, PPP1R9A, PRDM15, PRDM2, PRDX4, PRKCZ, PRMT2IP, PROM1, PRSS33, PSD3, PSTPIP2, PTBP3, PTCRA, PTGS1, PTH2R, PTPN14, PTPRC, PTPRK, PTPRM, PXDN, PYHIN1, QPCT, QRSL1, RAB30, RAB32, RAB3GAP1, RABAC1, RAG1, RAPGEF5, RASA4, RASD1, RASSF6, RBFOX3, RBM47, RBPMS, RCAN1, RCAN3, REPS2, REXO5, RFC3, RFC5, RFLNB, RGMA, RHPN1, RIMKLB, RIT1, RNASE3, RNF130, RNF144B, RNF217, RNGTT, RORA, RORB, RPS14, RPS6KA2, RRM2, RUBCNL, RUNX1, RUNX1T1, RUNX2, S100A12, S100A16, S100A9, S100B, SAMD4A, SAP30, SCML2, SCN3A, SCRN1, SDK2, SEMA3A, SEMA3B, SEMA3C, SEMA3D, SEMA3E, SEMA3F, SEMA3G, SEMA4A, SEMA4B, SEMA4C, SEMA4D, SEMA4F, SEMA4G, SEMA6A, SEMA7A, SEPTIN10, SEPTIN5, SEPTIN6, SERPINB10, SETBP1, SFXN1, SFXN5, SH2D1A, SH3KBP1, SHANK3, SHROOM3, SIGLEC1, SIGLEC15, SIPA1L2, SIX3, SKIDA1, SKIL, SKP1, SLAMF1, SLC10A3, SLC16A14, SLC18A2, SLC18B1, SLC1A4, SLC22A15, SLC22A4, SLC24A3, SLC27A2, SLC28A3, SLC35B3, SLC40A1, SLC44A1, SLC45A3, SLC6A6, SLITRK4, SLPI, SMAD1, SMIM24, SMPDL3A, SNPH, SNTB1, SOCS2, SOWAHC, SOX4, SPARC, SPART, SPATS2L, SPINK2, SPN, SPTSSA, SQLE, SRGN, SRP14, ST18, STAB1, STAG3, STAM, STAR, STK26, STK32B, STOM, STRIP2, STXBP1, SULF2, SVIP, SYBU, SYNE1, SYNGAP1, SYNGR1, SYT1, TACSTD2, TAFA5, TBC1D1, TBC1D9, TCEAL1, TCEAL9, TCF4, TCF7, TCL1A, TENT5A, TERF2, TFEC, TFF3, TFRC, TGFBR3, TGIF2, TGOLN2, THBS1, THG1L, THY1, TKTL1, TLCD4, TM2D3, TM4SF1, TMC4, TMEM131L, TMEM213, TMEM231, TMPRSS15, TNFRSF13C, TOM1L1, TOX, TP53INP1, TPR, TPSAB1, TRH, TRIM58, TRIM71, TRPM4, TSHR, TSPAN32, TSPAN5, TSPAN7, TSPYL5, TTC8, TTLL4, TUSC3, TYMS, UBA6, UBE2B, UBE2C, UBE2D2, UBXN11, UCHL1, UHRF1, UPRT, USP51, USP6NL, VAMP3, VAT1L, VCAN, VOPP1, VPREB1, VPREB3, VSIG1, VSIG10, VSIG2, VSIG4, VSTM1, VWA8, WFDC1, WIPF3, WNK2, WNT16, WSB2, WT1, YBX3, YPEL5, ZAP70, ZBTB20, ZBTB32, ZC3H11A, ZC3H14, ZCCHC24, ZCCHC7, ZEB1, ZFP28, ZFTA, ZG16B, ZHX2, ZMAT2, ZNF277, ZNF331, ZNF385B, ZNF385C, ZNF423, ZNF503, ZNF521, ZNF667, ZNF677, ZNF804A, ZNF827, ZNF91, ZNRF1

Column: 12864_2017_4039_MOESM2_ESM.xls-Table_S3-Unnamed_13
Genes (91): CD101, CD109, CD14, CD151, CD160, CD163, CD163L1, CD164, CD164L2, CD177, CD180, CD19, CD1A, CD1B, CD1C, CD1D, CD1E, CD2, CD200, CD200R1, CD200R1L, CD207, CD209, CD22, CD226, CD24, CD244, CD247, CD248, CD27, CD274, CD276, CD28, CD2AP, CD2BP2, CD300A, CD300C, CD300E, CD300LB, CD300LD, CD300LF, CD300LG, CD302, CD320, CD33, CD34, CD36, CD37, CD38, CD3D, CD3E, CD3G, CD4, CD40, CD40LG, CD44, CD46, CD47, CD48, CD5, CD52, CD53, CD55, CD58, CD59, CD5L, CD6, CD63, CD68, CD69, CD7, CD70, CD72, CD74, CD79A, CD79B, CD80, CD81, CD82, CD83, CD84, CD86, CD8A, CD8B, CD8B2, CD9, CD93, CD96, CD99, CD99L2, POLR1G

Column: 12864_2017_4039_MOESM2_ESM.xls-Table_S6-Unnamed_2
Genes (20): ASXL1, BCOR, CEBPA, DNMT3A, FLT3, GATA1, GATA2, IDH1, IDH2, JAK2, KIT, KRAS, NF1, NPM1, NRAS, PTPN11, RUNX1, TET2, TP53, WT1

Column: 12864_2017_4039_MOESM2_ESM.xls-Table_S6-Unnamed_3
Genes (13): ABL1, ARID1A, CDKN2A, CREBBP, CSF3R, EP300, ETV6, IKZF1, JAK1, NOTCH1, NOTCH2, PAX5, SMARCB1

Column: 12864_2017_4039_MOESM2_ESM.xls-Table_S6-Unnamed_16
Genes (7): ABL1, BCOR, CREBBP, DNMT3A, NRAS, TET2, TP53

Column: 12864_2017_4039_MOESM2_ESM.xls-Table_S8-Unnamed_2
Genes (17): B2M, EMD, GAPDH, KLF2, LIN7C, NABP1, NRAS, PGK1, RPLP0, SRM, SRRM2, STAT3, TET2, TGFB1, TMPRSS13, ZFP36L2, ZNF460
